Paper: PMC7810383 (part 7 of 10)
Gene lists read by software from the paper's tables and supplementary files (Rummagene). Names were converted to human gene symbols, whatever the organism studied; row order is not kept.

Column: abc8590_Table_S4.xlsx-competition_DIABLO1000x-Unnamed_2
Caption: Table S4
Genes (1237): AAR2, AATF, ABCD1, ABCD3, ABCF1, ABCF2, ABCG2, ABLIM1, ACACA, ACACB, ACIN1, ACLY, ACTB, ACTG1, ACTL6A, ACTN1, ACTN4, ACTR1A, ACTR2, ACTR3, ADAR, ADD1, ADNP, AFAP1, AFG3L2, AGO2, AGO3, AGPAT3, AHCTF1, AHNAK, AHSA1, AIFM1, AIMP1, AIMP2, AKAP13, AKAP8, AKAP8L, ALDOA, ALG1, ALG3, ALYREF, ANKHD1, ANKRD17, ANTXR1, ANXA1, AP2A1, AP2B1, AP2M1, AP2S1, AP3B1, AP3D1, AP3M1, APEX1, API5, APOBEC3C, APP, AQR, ARCN1, ARF4, ARFGEF2, ARHGAP17, ARHGAP21, ARHGEF1, ARHGEF2, ARID2, ARL1, ARL6IP4, ARPC1B, ARPC2, ARPC3, ASCC3, ASPH, ATAD3A, ATP1A1, ATP1B3, ATP2A2, ATP5F1A, ATP5F1B, ATP5F1C, ATP5MG, ATP5MK, ATP5PB, ATP5PD, ATP5PO, ATP6AP1, ATP6V0A1, ATP6V0D1, ATP6V1H, ATRX, ATXN10, ATXN2L, AUP1, AURKB, B4GALT1, BAG2, BAG3, BANF1, BASP1, BAZ1A, BAZ1B, BCAS2, BCCIP, BCLAF1, BLM, BPTF, BRAT1, BRD2, BRD4, BRIX1, BSG, BST2, BTF3, BTF3L4, BUB3, BUD23, BYSL, BZW1, BZW2, C19orf53, C1QBP, C4BPA, CALD1, CALR, CALU, CANX, CAPRIN1, CAPZA1, CAPZA2, CAPZB, CARD19, CAV1, CAV2, CAVIN1, CAVIN3, CBX3, CBX5, CBX8, CCAR1, CCDC102A, CCDC124, CCDC47, CCDC86, CCNT1, CCT2, CCT3, CCT4, CCT5, CCT6A, CCT7, CCT8, CD109, CD2BP2, CD44, CD55, CD59, CDC40, CDC5L, CDC73, CDIPT, CDK12, CDK5RAP3, CDK9, CDYL, CENPP, CEP170, CEPT1, CERS2, CFAP20, CFL1, CFL2, CGN, CHAF1A, CHAMP1, CHCHD3, CHCHD6, CHD1, CHD4, CHD7, CHERP, CHTOP, CIP2A, CIRBP, CISD1, CISD2, CKAP4, CKAP5, CLASP1, CLASRP, CLINT1, CLPTM1, CLPTM1L, CLTA, CLTB, CLTC, CNOT1, CNOT12, CNOT2, CNOT3, CNOT7, CNOT9, COBL, COL5A1, COL5A2, COPA, COPB1, COPB2, COPE, COPG1, CORO1B, CORO1C, COX15, COX20, COX4I1, COX5A, COXFA4, CPM, CPS1, CPSF1, CPSF3, CPSF6, CPSF7, CPT1A, CRNKL1, CSE1L, CSNK1A1, CSTB, CTAG2, CTNNA1, CTNND1, CTR9, CTTN, CUL4A, CWC27, CXCR4, CYB5R3, CYBA, CYC1, DAPK3, DARS1, DBN1, DCTN1, DCTN2, DDB1, DDOST, DDRGK1, DDX1, DDX17, DDX18, DDX20, DDX21, DDX23, DDX24, DDX28, DDX41, DDX42, DDX46, DDX47, DDX5, DDX50, DDX54, DDX55, DDX6, DEK, DERL1, DHCR7, DHX15, DHX29, DHX30, DHX38, DHX8, DHX9, DIAPH1, DIDO1, DIMT1, DKC1, DLST, DNAAF5, DNAJA1, DNAJA2, DNAJA3, DNAJB6, DNAJC21, DNAJC9, DNMT1, DPM1, DPY30, DRG1, DSG2, DSP, DST, DYNC1H1, EBNA1BP2, EBP, EDF1, EED, EEF1B2, EEF1D, EEF1G, EEF2, EFTUD2, EIF2A, EIF2AK2, EIF2B4, EIF2S1, EIF2S2, EIF3A, EIF3B, EIF3D, EIF3E, EIF3F, EIF3G, EIF3H, EIF3I, EIF3J, EIF3K, EIF3L, EIF3M, EIF4A1, EIF4A3, EIF4B, EIF4E, EIF4ENIF1, EIF4G1, EIF4G2, EIF5, EIF5B, EIF6, ELOB, ELOC, ELOVL1, ELOVL5, EMD, EMG1, ENDOD1, ENO1, ENY2, EPPK1, EPRS1, ERBIN, ERC1, ERGIC1, ERH, ERLIN1, ERLIN2, ESF1, ESYT2, EXOSC10, EZR, FADS1, FADS3, FAM120A, FANCD2, FANCI, FAR1, FARSA, FASN, FAU, FBL, FEN1, FHL2, FIP1L1, FKBP8, FLII, FLNA, FLNB, FLOT1, FLOT2, FMR1, FNDC3A, FOLR1, FRG1, FTSJ3, FUS, FXR1, FYN, G3BP1, G3BP2, GALNT2, GAN, GAPDH, GAR1, GATAD2A, GATAD2B, GBF1, GCN1, GEMIN4, GEMIN5, GIGYF2, GNAI3, GNB2, GNG12, GNL2, GNL3, GOLIM4, GPATCH4, GPATCH8, GPRC5A, GTF2F1, GTF2F2, GTF2I, GTF3C1, GTF3C5, GTPBP4, GTSE1, H1-10, H1-2, H1-5, H2AC21, H3-7, H3C1, H3C15, H4C1, HACD2, HACD3, HADHA, HADHB, HAX1, HCFC1, HDAC1, HDAC2, HDGF, HDGFL2, HDLBP, HEATR1, HELZ, HIGD1A, HLTF, HM13, HMG20A, HMGA1, HMGB2, HMGN3, HNRNPA0, HNRNPA2B1, HNRNPA3, HNRNPAB, HNRNPC, HNRNPD, HNRNPDL, HNRNPF, HNRNPH1, HNRNPK, HNRNPL, HNRNPM, HNRNPR, HNRNPU, HNRNPUL1, HP1BP3, HS2ST1, HSP90AA1, HSP90AB1, HSPA5, HSPA8, HSPA9, HSPB1, HSPD1, IARS1, ICAM1, IFI16, IFRD2, IGF2BP1, IGF2BP3, IK, IKBIP, ILF2, ILF3, ILK, IMMT, IMPDH2, INF2, INTS3, IPO5, IPO7, IQGAP1, ITPR3, ITPRID2, IWS1, JUP, KARS1, KAT7, KDELR2, KHDRBS1, KIAA1671, KIF11, KIF14, KIF20A, KIF22, KIF23, KIF2A, KIF2C, KIF5B, KPNA2, KPNB1, KRT18, KRT2, KRT6B, KTN1, LACTB, LAMP1, LAMTOR1, LAMTOR3, LARP1, LARP4, LARP4B, LARP7, LARS1, LAS1L, LBR, LDHA, LDHB, LEO1, LGALS1, LIG3, LIMA1, LIMCH1, LMAN1, LMNA, LMNB1, LMNB2, LMO7, LONP1, LPCAT1, LPCAT3, LPGAT1, LRPPRC, LRRC59, LRRFIP1, LRRFIP2, LSG1, LSM4, LTN1, LTV1, LUC7L, LUC7L2, LUC7L3, LUZP1, LYAR, MACF1, MACROH2A1, MAGED2, MAGOHB, MAGT1, MAP4, MAP7, MAP7D1, MAP7D3, MARCKS, MARK1, MARK2, MATR3, MAZ, MBD2, MBD3, MBOAT7, MCCC1, MCCC2, MCM2, MCM3, MCM4, MCM5, MCM6, MCM7, MCU, MEPCE, METAP2, MFAP1, MGST1, MGST3, MICA, MICAL3, MIF, MISP, MKI67, MLF2, MOGS, MORF4L1, MORF4L2, MPDU1, MPHOSPH8, MPRIP, MRE11, MRPS23, MRPS34, MRPS5, MRPS7, MRPS9, MRTO4, MSH2, MSH6, MSLN, MSN, MT-CO2, MT-ND4, MTA1, MTA2, MTA3, MTCH2, MTDH, MTFR1, MTREX, MTX2, MVP, MYADM, MYBBP1A, MYH10, MYH14, MYH9, MYL12B, MYL6, MYL6B, MYO18A, MYO1B, MYO1C, MYO1E, MYO5C, MYO6, MYPN, NACA, NAP1L1, NAP1L4, NAT10, NAV1, NCAPD2, NCBP1, NCOA5, NCOR2, NDC1, NDUFA13, NDUFA6, NDUFA9, NDUFB5, NDUFS2, NEGR1, NEMF, NEXN, NFX1, NIFK, NIPBL, NKRF, NMT1, NOC2L, NOL6, NOLC1, NONO, NOP16, NOP2, NOP56, NOP58, NPM1, NPM3, NR3C1, NSUN2, NSUN5, NT5E, NUCKS1, NUCLEOLIN, NUDC, NUDT21, NUFIP2, NUMA1, NUP107, NUP133, NUP153, NUP155, NUP160, NUP188, NUP205, NUP214, NUP50, NUP54, NUP62, NUP85, NUP88, NUP93, NUP98, OGDH, OSBPL8, OXA1L, P4HA1, P4HB, PA2G4, PABPC1, PABPC4, PACSIN3, PAF1, PAK1IP1, PALM2AKAP2, PARP1, PAWR, PAXBP1, PBRM1, PC, PCBP1, PCBP2, PCCA, PCCB, PCF11, PDAP1, PDCD11, PDCD4, PDIA3, PDS5A, PDS5B, PELP1, PES1, PFKL, PFKM, PFKP, PGAM5, PGK1, PHB1, PHB2, PHF14, PHF5A, PHF6, PHGDH, PHLDA2, PHLDB2, PIK3C2A, PKM, PKP2, PKP3, PLAUR, PLEC, PLEKHG3, PLIN4, PLRG1, PLS1, PLS3, PNISR, PNN, PNO1, POLDIP3, POLR1A, POLR1B, POLR1C, POLR1E, POLR1G, POLR2A, POLR2B, POLR2E, POLR2L, POLRMT, POP1, POR, PPFIBP1, PPHLN1, PPIA, PPIB, PPIG, PPIH, PPIL1, PPIL4, PPP1CA, PPP1CB, PPP1R10, PPP1R12A, PPP1R13L, PPP1R9A, PPP1R9B, PRDX1, PRDX6, PRKDC, PRMT5, PRP4K, PRPF19, PRPF3, PRPF31, PRPF38A, PRPF38B, PRPF4, PRPF40A, PRPF6, PRPF8, PRRC2A, PRRC2B, PRRC2C, PRSS21, PRSS56, PSIP1, PSMA4, PSMA5, PSMC2, PSMC4, PSMD2, PSMD3, PTBP1, PTDSS1, PUF60, PUM1, PUM2, PUM3, RAB34, RACGAP1, RACK1, RAD21, RAD50, RAE1, RAI14, RALY, RAN, RANBP2, RANGAP1, RARS1, RAVER1, RBBP4, RBBP6, RBBP7, RBM10, RBM12B, RBM14, RBM15, RBM17, RBM19, RBM25, RBM27, RBM28, RBM39, RBM8A, RBMX, RBMXL1, RCC1, RCC2, RCN1, RCN2, RER1, RFC1, RFC2, RFC3, RFC4, RFC5, RHOF, RIF1, RIOK1, RNPS1, RPF2, RPL10A, RPL11, RPL12, RPL13, RPL14, RPL15, RPL18, RPL18A, RPL19, RPL21, RPL22, RPL23, RPL23A, RPL24, RPL26, RPL27, RPL27A, RPL28, RPL29, RPL3, RPL30, RPL31, RPL32, RPL34, RPL35, RPL35A, RPL36, RPL37A, RPL38, RPL4, RPL5, RPL6, RPL7, RPL7A, RPL7L1, RPL8, RPL9, RPLP1, RPLP2, RPN1, RPN2, RPRD2, RPS11, RPS12, RPS13, RPS14, RPS15, RPS15A, RPS16, RPS17, RPS18, RPS19, RPS2, RPS20, RPS21, RPS23, RPS24, RPS25, RPS27, RPS28, RPS29, RPS3, RPS3A, RPS4X, RPS5, RPS6, RPS7, RPS8, RPS9, RPSA, RRBP1, RRP12, RRP7A, RRS1, RSF1, RSL1D1, RSL24D1, RSRC1, RSRC2, RTCB, RTF1, RTN3, RTRAF, RUVBL1, RUVBL2, S100A10, S100A4, SACK1B, SAFB, SAFB2, SAMM50, SAP18, SAP30, SAP30BP, SART1, SART3, SCAF11, SCAMP3, SCD, SCO1, SDAD1, SDC2, SDCBP, SDF4, SEC13, SEC16A, SEC22B, SEC31A, SEC61A1, SEC61B, SEC63, SENP1, SEPTIN2, SEPTIN7, SEPTIN9, SERBP1, SERPINH1, SF1, SF3A1, SF3A2, SF3A3, SF3B1, SF3B2, SF3B3, SF3B4, SF3B5, SF3B6, SFPQ, SFXN1, SFXN3, SKIC2, SKIC8, SKP1, SLC16A1, SLC16A3, SLC1A3, SLC1A5, SLC25A1, SLC25A11, SLC25A12, SLC25A13, SLC25A17, SLC25A19, SLC25A22, SLC25A3, SLC25A4, SLC25A5, SLC25A6, SLC27A2, SLC29A1, SLC2A1, SLC30A1, SLC30A7, SLC35B2, SLC35E1, SLC38A2, SLC3A2, SLC43A3, SLC7A1, SLC7A5, SLTM, SLU7, SMARCA4, SMARCA5, SMARCB1, SMARCC1, SMARCC2, SMARCE1, SMC1A, SMC2, SMC3, SMC4, SMU1, SNCA, SNRNP200, SNRNP40, SNRNP70, SNRPA1, SNRPB2, SNRPC, SNRPD1, SNRPD2, SNRPD3, SNRPE, SNRPF, SNU13, SNW1, SOAT1, SON, SP1, SPAG5, SPATS2, SPCS3, SPECC1, SPTAN1, SPTBN1, SPTBN2, SQSTM1, SREK1, SRP14, SRP54, SRP68, SRP72, SRP9, SRPK1, SRPRA, SRPRB, SRRM1, SRRM2, SRRT, SRSF1, SRSF10, SRSF11, SRSF2, SRSF3, SRSF4, SRSF5, SRSF6, SRSF7, SRSF9, SSB, SSR1, SSR3, SSR4, SSRP1, STAU2, STIP1, STOM, STOML2, STRAP, STT3A, STT3B, SUB1, SUGP2, SUPT16H, SUPT5H, SUPT6H, SURF4, SVIL, SYMPK, SYNCRIP, TAF15, TAP2, TARDBP, TARS1, TBL1XR1, TBL2, TCERG1, TCOF1, TCP1, TECR, TELO2, TEX10, TFAM, TFAP2A, TFB2M, TFIP11, TFRC, THOC1, THOC2, THOC3, THOC5, THOC6, THRAP3, TIMM13, TIMM44, TIMM50, TIMMDC1, TJP1, TJP2, TM9SF3, TM9SF4, TMA16, TMCO1, TMED10, TMED2, TMED9, TMEM165, TMEM263, TMEM33, TMEM41B, TMEM43, TMEM70, TMEM87A, TMOD1, TMOD3, TMPO, TNPO1, TNRC6A, TNRC6B, TOE1, TOMM22, TOMM40, TOP1, TOP2A, TOP2B, TPM1, TPM2, TPM4, TPR, TPX2, TRA2A, TRA2B, TRAM1, TRIM25, TRIM28, TRIM29, TRIOBP, TRIP13, TRMT10C, TRMT112, TRMT1L, TSLIG3A, TSPO, TSR1, TUBA1B, TUBA1C, TUBA4A, TUBB, TUBB3, TUBB4B, TUBB6, TUBB8, TUBGCP2, TWF1, TXLNA, TXN, U2AF1, U2AF2, U2SURP, UACA, UBAP2, UBAP2L, UBE2G2, UBE2I, UBR4, UBR5, UBTF, UCK2, UFL1, UHRF1, UNC45A, UPF1, UPF2, UPF3B, UQCRC2, USP10, USP39, USP7, UTP14A, UTP15, UTP20, VAPA, VAPB, VARS1, VDAC1, VDAC2, VDAC3, VIM, VIRMA, WAPL, WBP11, WDR1, WDR33, WDR43, WDR77, WDR82, WLS, WTAP, XAB2, XPO1, XPO5, XPOT, XRCC5, XRCC6, XRN2, YARS1, YBX1, YBX3, YIF1A, YIPF3, YME1L1, YTHDC1, YTHDF2, YWHAB, YWHAE, YWHAG, YWHAQ, YWHAZ, ZC3H11A, ZC3H14, ZC3H15, ZC3H18, ZC3HAV1, ZFR, ZMYM4, ZNF148, ZNF326, ZNF622, ZNF638, ZRANB2

Column: abc8590_Table_S4.xlsx-competition_COMMD10_10x-Unnamed_2
Caption: Table S4
Genes (1578): AAR2, AATF, ABCB6, ABCB7, ABCC1, ABCD1, ABCD3, ABCF1, ABCF2, ABCG2, ABHD12, ABLIM1, ACACA, ACACB, ACBD5, ACIN1, ACLY, ACSL3, ACTB, ACTG1, ACTL6A, ACTN1, ACTN4, ACTR1A, ACTR2, ACTR3, ADAR, ADCK1, ADD1, ADNP, AFAP1, AFG3L2, AGK, AGO2, AGO3, AGPAT1, AGPAT2, AGPAT3, AGPAT5, AHCTF1, AHNAK, AHSA1, AIFM1, AIMP1, AIMP2, AKAP13, AKAP17A, AKAP8, AKAP8L, ALDH3A2, ALDOA, ALG1, ALG3, ALG5, ALG6, ALG8, ALG9, ALYREF, ANKHD1, ANKRD17, ANTXR1, AP2A1, AP2B1, AP2M1, AP2S1, AP3B1, AP3D1, AP3M1, APEX1, API5, APOBEC3C, APOOL, AQR, ARFGEF2, ARGLU1, ARHGAP17, ARHGAP21, ARHGEF1, ARHGEF2, ARID2, ARL6IP4, ARL6IP5, ARMC8, ARPC1B, ARPC2, ASCC2, ASCC3, ASPH, ATAD1, ATAD3A, ATM, ATP1A1, ATP1B3, ATP2A2, ATP5F1A, ATP5F1B, ATP5F1C, ATP5MG, ATP5MK, ATP5PB, ATP5PD, ATP5PO, ATP6AP1, ATP6V0A1, ATP6V0D1, ATP6V1H, ATR, ATRX, ATXN10, ATXN2L, AUP1, AURKB, B3GAT3, B4GALT1, BAG1, BAG2, BAG3, BANF1, BASP1, BAZ1A, BAZ1B, BAZ2A, BBX, BCAP29, BCAP31, BCAS2, BCCIP, BCLAF1, BCOR, BIRC2, BIRC3, BIRC6, BLM, BMS1, BPTF, BRAT1, BRD2, BRD7, BRI3BP, BRIX1, BSG, BST2, BTF3, BTF3L4, BUD13, BUD31, BYSL, BZW1, BZW2, C19orf53, C1orf35, C4BPA, CACTIN, CALD1, CALU, CANT1, CANX, CAPRIN1, CAPZA1, CAPZA2, CAPZB, CARD19, CAV1, CAV2, CAVIN1, CAVIN3, CBLL1, CBX3, CBX4, CBX5, CBX8, CCAR1, CCDC102A, CCDC124, CCDC127, CCDC47, CCDC59, CCDC86, CCNT1, CCT2, CCT3, CCT4, CCT5, CCT6A, CCT7, CCT8, CD109, CD2BP2, CD44, CD55, CD59, CD70, CDC40, CDC42EP1, CDC5L, CDC6, CDC73, CDCA2, CDCA8, CDIPT, CDK12, CDK13, CDK2AP1, CDK5RAP3, CDK9, CDKN2A, CDYL, CEBPZ, CEBPZOS, CENPB, CENPP, CEP170, CEPT1, CERS2, CFAP20, CFL1, CGAS, CGN, CHAF1A, CHAMP1, CHCHD3, CHCHD6, CHD1, CHD2, CHD3, CHD4, CHD7, CHERP, CHP1, CHST14, CHTOP, CIRBP, CISD1, CISD2, CKAP4, CKAP5, CLASP1, CLASRP, CLINT1, CLK3, CLPTM1, CLPTM1L, CLTA, CLTB, CLTC, CNIH4, CNOT1, CNOT12, CNOT2, CNOT3, CNOT7, CNOT9, COA3, COBL, COIL, COL5A1, COL5A2, COPA, COPB1, COPB2, COPE, COPG1, CORO1B, CORO1C, COX15, COX20, COX4I1, COX5A, COXFA4, CPM, CPS1, CPSF1, CPSF2, CPSF3, CPSF4, CPSF6, CPSF7, CPT1A, CRNKL1, CSE1L, CSNK1A1, CSTB, CSTF2, CTAG2, CTCF, CTNNA1, CTNND1, CTR9, CTTN, CUL4A, CWC22, CWC25, CWC27, CXCR4, CYB5R3, CYBA, CYC1, DAGLB, DARS1, DBN1, DCAF13, DCTN1, DDB1, DDOST, DDRGK1, DDX1, DDX17, DDX18, DDX20, DDX21, DDX23, DDX24, DDX27, DDX28, DDX31, DDX41, DDX42, DDX46, DDX47, DDX5, DDX50, DDX52, DDX54, DDX55, DDX56, DDX6, DEGS1, DEK, DERL1, DGCR8, DHCR7, DHODH, DHRS7B, DHX15, DHX29, DHX30, DHX38, DHX8, DHX9, DIAPH1, DIDO1, DIMT1, DIPK2A, DKC1, DLST, DNAAF5, DNAJA1, DNAJA2, DNAJA3, DNAJB6, DNAJC1, DNAJC11, DNAJC15, DNAJC19, DNAJC21, DNAJC8, DNAJC9, DNMT1, DNTTIP2, DPF2, DPM1, DPY19L1, DPY30, DRAM2, DRAP1, DRG1, DROSHA, DSG2, DSP, DST, DTWD2, DUSP11, DYNC1H1, EBNA1BP2, EBP, EDF1, EED, EEF1B2, EEF1D, EEF1G, EEF2, EFTUD2, EI24, EIF2A, EIF2AK2, EIF2B4, EIF2S1, EIF2S2, EIF3A, EIF3B, EIF3D, EIF3E, EIF3F, EIF3G, EIF3H, EIF3I, EIF3J, EIF3K, EIF3L, EIF3M, EIF4A1, EIF4A3, EIF4B, EIF4E, EIF4E2, EIF4ENIF1, EIF4G1, EIF4G2, EIF5, EIF5B, EIF6, ELOA, ELOB, ELOC, ELOVL1, ELOVL5, EMD, EMG1, ENDOD1, ENY2, EPB41L5, EPPK1, EPRS1, ERBIN, ERC1, ERG28, ERGIC1, ERH, ERLIN1, ERLIN2, ERMP1, ESF1, ESYT2, EWSR1, EXOG, EXOSC10, EXTL2, EZH2, EZR, FADS1, FADS3, FAM120A, FAM120C, FAM162A, FAM3C, FANCD2, FANCI, FAR1, FARSA, FASN, FASTKD3, FASTKD4, FAU, FBL, FBXL6, FBXO28, FEN1, FGF2, FHL2, FIP1L1, FKBP8, FLII, FLNA, FLNB, FLOT1, FLOT2, FMNL1, FMR1, FNDC3A, FOCAD, FOLR1, FRG1, FTSJ3, FUNDC2, FUS, FXR1, FXR2, FYTTD1, FZD6, G3BP1, G3BP2, GADD45GIP1, GALNT1, GALNT2, GALNT6, GALNT7, GAN, GAPDH, GAR1, GATAD2A, GATAD2B, GBF1, GCN1, GEMIN4, GEMIN5, GGCX, GHITM, GID4, GID8, GIGYF2, GLT8D1, GLT8D2, GLYR1, GNAI3, GNB2, GNG12, GNL2, GNL3, GNL3L, GOLGB1, GOLIM4, GOLM1, GOLM2, GOLT1B, GOSR1, GPAA1, GPAT4, GPATCH11, GPATCH4, GPATCH8, GPD2, GPRC5A, GPX8, GRWD1, GTF2F1, GTF2F2, GTF2I, GTF3C1, GTF3C2, GTF3C5, GTPBP4, GTSE1, H1-10, H1-2, H1-5, H2AC21, H3-7, H3C1, H3C15, H4C1, HACD2, HACD3, HACL2, HADHA, HADHB, HAX1, HCFC1, HDAC2, HDGFL2, HDLBP, HEATR1, HELLS, HELZ, HIGD1A, HIGD2A, HLTF, HM13, HMG20A, HMGA1, HMGN3, HNRNPA0, HNRNPA2B1, HNRNPA3, HNRNPAB, HNRNPC, HNRNPD, HNRNPDL, HNRNPF, HNRNPH1, HNRNPH3, HNRNPK, HNRNPL, HNRNPM, HNRNPR, HNRNPU, HNRNPUL1, HP1BP3, HS2ST1, HSD17B11, HSD17B12, HSP90AA1, HSP90AB1, HSPA5, HSPA8, HSPA9, HSPB1, HSPD1, IARS1, ICAM1, IFI16, IFRD2, IGF2BP1, IGF2BP3, IK, IKBIP, ILF2, ILF3, ILK, IMMT, IMPDH2, INF2, INTS3, IPO5, IPO7, IQGAP1, ITPR3, ITPRID2, IWS1, JUP, KARS1, KAT7, KDELR1, KDELR2, KHDRBS1, KIAA1671, KIAA2013, KIF11, KIF14, KIF18B, KIF20A, KIF22, KIF23, KIF2A, KIF2C, KIF5B, KLF16, KNOP1, KPNA2, KPNB1, KRR1, KRT18, KRT2, KTN1, LACTB, LAMP1, LAMTOR1, LAMTOR3, LARP1, LARP4, LARP4B, LARP7, LARS1, LAS1L, LBR, LCLAT1, LDHA, LDHB, LEMD2, LEO1, LETM1, LETMD1, LIG3, LIMA1, LIMCH1, LMAN1, LMF2, LMNA, LMNB1, LMNB2, LMO7, LONP1, LPCAT1, LPCAT3, LPGAT1, LRPPRC, LRRC59, LRRFIP2, LSG1, LSM14B, LSM2, LSM4, LTN1, LTV1, LUC7L, LUC7L2, LUC7L3, LUZP1, LYAR, MACF1, MACROH2A1, MAEA, MAGED2, MAGOHB, MAGT1, MAN1B1, MANEA, MAP4, MAP7, MAP7D1, MAP7D3, MARCKS, MARK1, MARK2, MATK, MATR3, MAU2, MAZ, MBD2, MBD3, MBOAT7, MCCC1, MCCC2, MCM2, MCM3, MCM4, MCM5, MCM6, MCM7, MCTP2, MCU, MECP2, MEPCE, METTL16, MFAP1, MFSD12, MGAT2, MGST1, MGST3, MICA, MICAL3, MICU1, MICU2, MISP, MKI67, MKLN1, MLF2, MMGT1, MOGS, MORF4L1, MORF4L2, MPC2, MPDU1, MPHOSPH10, MPHOSPH8, MPRIP, MPV17L2, MRE11, MRPL17, MRPL22, MRPL3, MRPL9, MRPS23, MRPS24, MRPS27, MRPS34, MRPS5, MRPS7, MRPS9, MRTO4, MSH2, MSH6, MSLN, MSMO1, MSN, MT-ATP8, MT-CO2, MT-ND4, MTA1, MTA2, MTA3, MTCH1, MTCH2, MTDH, MTFR1, MTOR, MTREX, MTX2, MVP, MYADM, MYBBP1A, MYH10, MYH14, MYH9, MYL6, MYL6B, MYO18A, MYO1B, MYO1C, MYO1E, MYO5C, MYO6, MYPN, NACA, NAP1L1, NAP1L4, NAT10, NAV1, NCAPD2, NCBP1, NCBP2AS2, NCLN, NCOA5, NCOR2, NDC1, NDUFA13, NDUFA5, NDUFA6, NDUFA8, NDUFA9, NDUFB5, NDUFB6, NDUFS1, NEGR1, NEXN, NFX1, NFXL1, NIFK, NIP7, NIPBL, NKAP, NKRF, NOC2L, NOC4L, NOL12, NOL6, NOL7, NOL9, NOLC1, NOM1, NONO, NOP10, NOP14, NOP16, NOP2, NOP56, NOP58, NOP9, NPM1, NPM3, NR3C1, NSUN2, NSUN5, NT5E, NTHL1, NUCKS1, NUCLEOLIN, NUDT21, NUFIP1, NUFIP2, NUMA1, NUP107, NUP133, NUP153, NUP155, NUP160, NUP188, NUP205, NUP214, NUP50, NUP54, NUP62, NUP88, NUP93, NUP98, NUS1, NUSAP1, OCIAD1, OGDH, OMA1, ORC5, OSBPL8, OTULINL, OXA1L, P4HA1, P4HB, PA2G4, PABPC1, PABPC4, PABPN1, PACSIN3, PAF1, PAK1IP1, PALM2AKAP2, PARL, PARP1, PARP2, PAXBP1, PBRM1, PBXIP1, PC, PCBP1, PCBP2, PCCA, PCCB, PCGF1, PCID2, PDCD11, PDCD4, PDIA3, PDS5A, PDS5B, PELP1, PES1, PEX11B, PEX16, PEX3, PFKL, PFKM, PFKP, PGAM5, PGK1, PHB1, PHB2, PHC2, PHC3, PHF10, PHF14, PHF2, PHF3, PHF5A, PHF6, PHGDH, PHLDB2, PHRF1, PIGK, PIGO, PIGS, PIGT, PIK3C2A, PIP4P1, PISD, PKM, PKP2, PKP3, PLAUR, PLEC, PLEKHG3, PLGRKT, PLIN4, PLRG1, PLS1, PLS3, PNISR, PNN, PNO1, PNPLA6, POLDIP3, POLR1A, POLR1B, POLR1C, POLR1E, POLR1G, POLR2A, POLR2B, POLR2C, POLR2E, POLRMT, POMGNT1, POP1, POR, PPFIBP1, PPHLN1, PPIA, PPIB, PPIG, PPIH, PPIL1, PPIL4, PPP1CA, PPP1CB, PPP1R10, PPP1R12A, PPP1R13L, PPP1R9A, PPP1R9B, PPP2R5D, PRDX1, PREB, PRKDC, PRMT3, PRMT5, PRP4K, PRPF19, PRPF3, PRPF31, PRPF38A, PRPF38B, PRPF4, PRPF40A, PRPF6, PRPF8, PRR12, PRR3, PRRC2A, PRRC2B, PRRC2C, PRSS21, PRSS56, PSIP1, PSMA5, PSMD3, PTBP1, PTDSS1, PTDSS2, PTGES, PTPMT1, PTRH2, PUF60, PUM1, PUM2, PUM3, PWWP2A, PXMP2, QPCTL, QSOX2, RAB34, RAB5IF, RABL3, RACGAP1, RACK1, RAD21, RAD50, RAE1, RAI14, RALA, RALY, RAN, RANBP2, RANBP9, RANGAP1, RARS1, RAVER1, RBBP4, RBBP6, RBBP7, RBM10, RBM12B, RBM14, RBM15, RBM15B, RBM17, RBM19, RBM25, RBM27, RBM28, RBM39, RBM8A, RBMX, RBMX2, RBMXL1, RCC2, RCE1, RCL1, RCN1, RCN2, RDH10, REEP3, REEP4, RER1, REXO4, RFC1, RFC2, RFC3, RFC4, RFC5, RFT1, RHOF, RIF1, RING1, RIOK1, RMDN3, RMND5A, RNF2, RNGTT, RNPC3, RNPS1, RO60, ROMO1, RPF2, RPL10A, RPL11, RPL12, RPL13, RPL14, RPL15, RPL18, RPL18A, RPL19, RPL21, RPL22, RPL23, RPL23A, RPL24, RPL26, RPL27, RPL27A, RPL28, RPL29, RPL3, RPL30, RPL31, RPL32, RPL34, RPL35, RPL35A, RPL36, RPL37A, RPL38, RPL4, RPL5, RPL6, RPL7, RPL7A, RPL7L1, RPL8, RPL9, RPLP1, RPLP2, RPN1, RPN2, RPP38, RPRD1B, RPRD2, RPS11, RPS12, RPS13, RPS14, RPS15, RPS15A, RPS16, RPS17, RPS18, RPS19, RPS2, RPS20, RPS21, RPS23, RPS24, RPS25, RPS27, RPS28, RPS29, RPS3, RPS3A, RPS4X, RPS5, RPS6, RPS7, RPS8, RPS9, RPSA, RRBP1, RRP1, RRP12, RRP15, RRP1B, RRP7A, RRS1, RSF1, RSL1D1, RSL24D1, RSRC1, RSRC2, RTCB, RTF1, RTN3, RTRAF, RUVBL1, RUVBL2, S100A10, SACK1B, SAFB, SAFB2, SAMD1, SAMM50, SAP18, SAP30, SAP30BP, SART1, SCAF1, SCAF11, SCAF4, SCAMP3, SCCPDH, SCD, SCNM1, SCO1, SDAD1, SDCBP, SDF4, SEC11A, SEC13, SEC16A, SEC22B, SEC31A, SEC61A1, SEC61B, SEC61G, SEC62, SEC63, SENP1, SEPTIN2, SERBP1, SERPINH1, SF1, SF3A1, SF3A2, SF3A3, SF3B1, SF3B2, SF3B3, SF3B4, SF3B5, SF3B6, SFPQ, SFSWAP, SFXN1, SFXN3, SFXN4, SGPL1, SKIC2, SKIC8, SKP1, SLC16A1, SLC16A3, SLC1A3, SLC1A5, SLC25A1, SLC25A11, SLC25A12, SLC25A13, SLC25A17, SLC25A19, SLC25A22, SLC25A24, SLC25A3, SLC25A32, SLC25A4, SLC25A40, SLC25A5, SLC25A6, SLC27A2, SLC27A4, SLC29A1, SLC2A1, SLC30A1, SLC30A5, SLC30A6, SLC30A7, SLC35B2, SLC35E1, SLC35F2, SLC38A2, SLC39A10, SLC39A7, SLC3A2, SLC43A3, SLC61A1, SLC7A1, SLC7A5, SLC7A6, SLTM, SLX9, SMARCA4, SMARCA5, SMARCB1, SMARCC1, SMARCC2, SMARCE1, SMC1A, SMC2, SMC3, SMC4, SMIM20, SMNDC1, SMPD4, SMU1, SNCA, SNIP1, SNRNP200, SNRNP27, SNRNP40, SNRNP70, SNRPA, SNRPA1, SNRPB2, SNRPC, SNRPD1, SNRPD2, SNRPD3, SNRPE, SNRPF, SNU13, SNW1, SOAT1, SON, SP1, SPAG5, SPATS2, SPATS2L, SPCS2, SPCS3, SPECC1, SPOUT1, SPTAN1, SPTBN1, SPTBN2, SQSTM1, SREK1, SRP14, SRP54, SRP68, SRP72, SRP9, SRPK1, SRPRA, SRRM1, SRRM2, SRRT, SRSF1, SRSF10, SRSF11, SRSF2, SRSF3, SRSF4, SRSF5, SRSF6, SRSF7, SRSF8, SRSF9, SSB, SSR1, SSR3, SSR4, SSRP1, STAU2, STEAP4, STIP1, STOM, STRAP, STRBP, STT3A, STT3B, SUB1, SUGP1, SUGP2, SUN1, SUN2, SUPT16H, SUPT5H, SUPT6H, SURF4, SUZ12, SVIL, SYDE1, SYMPK, SYNCRIP, TAF15, TAMM41, TAP1, TAP2, TARDBP, TARS1, TBL1XR1, TBL2, TCERG1, TCF20, TCOF1, TCP1, TDRD3, TECR, TELO2, TEX10, TFAM, TFAP2A, TFB2M, TFIP11, TFRC, THAP11, THEM6, THOC1, THOC2, THOC3, THOC5, THOC6, THRAP3, TIMELESS, TIMM10, TIMM13, TIMM21, TIMM29, TIMM44, TIMM50, TIMM9, TIMMDC1, TJP1, TJP2, TLCD1, TM9SF2, TM9SF3, TM9SF4, TMA16, TMCO1, TMED10, TMED2, TMED9, TMEM109, TMEM115, TMEM126A, TMEM126B, TMEM14C, TMEM161A, TMEM165, TMEM167A, TMEM177, TMEM214, TMEM223, TMEM256, TMEM263, TMEM33, TMEM41B, TMEM43, TMEM70, TMEM87A, TMEM97, TMOD1, TMOD3, TMPO, TMT1A, TMTC3, TMX2, TNPO1, TNRC6A, TNRC6B, TOE1, TOMM20, TOMM22, TOMM40, TOMM7, TOMM70, TOP1, TOP2A, TOP2B, TOP3B, TOX4, TPM1, TPM2, TPM4, TPR, TPX2, TRA2A, TRA2B, TRAF2, TRAM1, TRAPPC5, TRIM25, TRIM26, TRIM27, TRIM28, TRIM29, TRIOBP, TRIP12, TRIP13, TRMT10C, TRMT112, TRMT1L, TSLIG3A, TSPO, TSPYL1, TSR1, TTI1, TUBA1B, TUBA1C, TUBA4A, TUBB, TUBB3, TUBB4B, TUBB6, TUBB8, TUBGCP2, TWF1, TXN, U2AF1, U2AF2, U2SURP, UACA, UBAC2, UBAP2, UBAP2L, UBE2G2, UBE2I, UBE3C, UBR4, UBR5, UBTF, UCK2, UFL1, UGT8, UHRF1, UNC45A, UNC50, UPF1, UPF2, UPF3B, UQCR10, UQCRH, UQCRQ, USP10, USP22, USP39, USP7, UST, UTP14A, UTP15, UTP18, UTP20, UTP3, VAMP8, VAPA, VAPB, VARS1, VDAC1, VDAC2, VDAC3, VEZF1, VIM, VIRMA, VKORC1, VKORC1L1, VRK2, WAPL, WBP11, WDR1, WDR18, WDR33, WDR43, WDR77, WDR82, WLS, WTAP, XAB2, XIAP, XPO1, XPO5, XPO6, XPOT, XRCC5, XRCC6, XRN2, XXYLT1, YBX1, YBX3, YIF1A, YIF1B, YIPF3, YIPF5, YIPF6, YLPM1, YME1L1, YTHDC1, YTHDF2, YWHAB, YWHAE, YWHAG, YWHAQ, YWHAZ, ZC3H11A, ZC3H13, ZC3H14, ZC3H15, ZC3H18, ZC3H4, ZC3HAV1, ZDHHC17, ZFC3H1, ZFPL1, ZFR, ZGPAT, ZMPSTE24, ZMYM4, ZNF148, ZNF326, ZNF579, ZNF622, ZNF638, ZNHIT3, ZRANB2, ZW10
